Paper: PMC13702586
Gene lists read by software from the paper's tables and supplementary files (Rummagene). Names were converted to human gene symbols, whatever the organism studied; row order is not kept.

Column: v1.xml-Table_3-Unnamed_0
Genes (8): CCL2, TNF, CRP, IL9, CXCL10, IL17A, IL6, IL7
